Paper: PMC10321094 (part 4 of 15)
Gene lists read by software from the paper's tables and supplementary files (Rummagene). Names were converted to human gene symbols, whatever the organism studied; row order is not kept.

Column: final_pnc_supptables_bhad142.xlsx-Table_S14-Unnamed_28
Caption: HumanHap550 Genotyping BeadChip v1.1, Illumina HumanHap550 Genotyping BeadChip v3, and the Affymetrix AxiomExpress platform (**Supplementary Table 1**)  Click here for additional data file
Genes (306): PARK7, PRNP, GCDH, BAZ1B, RRM2B, DAG1, GLYCTK, NAGLU, SNRPN, LGI1, OPA3, UBE3A, KDM5C, MKS1, SIAE, WDR81, ASAH1, ASPA, SPR, FGF8, DNAJC19, NDUFAF3, PEX13, BLNK, SPTLC1, ERCC6, TCIRG1, CENPE, CILK1, CCND1, ABCB6, IFT172, AUTS2, PTPN22, FAN1, RBM10, COA3, RNF113A, HNRNPA2B1, GBE1, AFF2, ACY1, SDHA, FIG4, HESX1, APTX, RNF13, TBK1, ATXN7, CRAT, METTL9, SMARCA2, CKAP2L, ACADVL, CDH10, PEX14, LRRK2, ENPP1, TMEM38A, VPS13C, NTRK2, GNE, HLA-DPA1, EIF2B5, RPS23, KIF1A, GAS1, ACADM, PEX6, STUB1, MC1R, AIMP1, KCNJ6, DAO, ARFGEF2, ACO2, FKTN, TBCK, MBOAT7, DDHD1, HARS1, PDGFB, ALG13, DHDDS, PRPS1, ACADSB, APC2, BEAN1, SEZ6, SPTBN2, ARX, GUSB, ZNF423, L1CAM, VCP, LAMA1, FA2H, INSYN2B, KATNB1, MBP, FXYD1, SETBP1, GUCY1A1, PSEN1, SZT2, SINHCAF, PDZD7, DAB1, ELP2, NAA10, RNF220, ATXN2, L2HGDH, REPS1, COPB2, PON2, VANGL1, COX15, NAGS, EIF4G1, CPT1C, GRN, RPS6KA3, PDHX, SPRY4, LAMB2, CDC20, CIZ1, CTSD, WNT7A, PHACTR1, PEX16, ADSS1, MAX, RIPOR2, GBA1, EGR2, PUF60, HLA-B, CASKIN1, RC3H2, SLC52A3, BCL11A, LEP, POMGNT1, PDYN, SLC35C1, CC2D1A, SLC30A10, INPP5E, PIK3R5, AHDC1, GLS, ATP8A2, PDGFRB, CD109, PIK3CA, APC, SLCO2A1, AP3B2, NDUFAF2, ATP1A2, IMPDH1, FRMD4A, HLA-DQB1, WDPCP, SLC33A1, MAP2, ZNF165, ACTB, KIAA0586, DPM3, SLC19A3, NFIA, COG4, STAG1, SQSTM1, PRKAR1A, SDHD, BAG3, GRIK3, POLG, PGAP1, DOLK, SMC1A, DCTN1, HSPB8, IER3IP1, TPRKB, SIK1, PSMC3IP, ACTA2, CLIP2, MECP2, TRAIP, ELOVL5, PCDH19, FGF17, KIF1B, PACSIN1, C5orf24, RECQL4, CNTNAP1, HADH, DLG4, SLC6A17, ROBO1, NALCN, PTS, ADAR, CEP290, CAPN1, ATXN3, SMO, WWOX, HK1, MAN2B1, MTMR4, NSD2, HNRNPA1, HDAC8, XIAP, TWNK, FRMPD4, RPS20, ACAT1, UBP1, PTDSS1, ACADS, ATAD1, TLR4, FANCM, CCDC174, TUBB, NDUFS4, GLE1, ABO, LARGE1, THAP1, ETFA, MATR3, MEIOB, IMPA1, AHI1, PEX3, KCNB1, TREM2, TLE1, ACER3, SRD5A3, CENPF, DARS1, MYO9A, SH2B3, RAB3GAP2, KCND3, RAI14, UPF3B, AIMP2, NDN, FARS2, HTT, LMNA, SURF1, NDUFA1, SGCD, TMEM216, EIF4E3, HLA-DPB1, SIGMAR1, CNTNAP2, VAMP1, HACE1, PEX11B, GP1BA, UFC1, ANK3, SLC25A4, TSC1, GSN, ENTPD1, PMPCB, GPM6A, COQ7, ASCL1, MAPT, FKRP, ACTA1, CRADD, IL17RD, HUNK, B2M, GBA2, RARS2, POLR1C, KHDC4, ETV1, B3GALNT2, NUP62, PSAP, PADI2, AHCY, ABCC8, TBL2, GLI3, SWAP70

Column: final_pnc_supptables_bhad142.xlsx-Table_S14-Unnamed_29
Caption: HumanHap550 Genotyping BeadChip v1.1, Illumina HumanHap550 Genotyping BeadChip v3, and the Affymetrix AxiomExpress platform (**Supplementary Table 1**)  Click here for additional data file
Genes (306): H2BC15, SCN9A, SPG7, COX10, PDYN, ATP13A2, TSC2, GP1BA, COPB2, SLC35A1, NTHL1, POLE, B4GAT1, MDH2, MEN1, PRNP, CEP135, RTTN, PDHA1, LRSAM1, STUB1, HMGCL, MPC1, CAPN1, DPM3, GRM3, SIAH3, TBC1D7, KCNB1, ABCA12, CCT5, ANO3, ARX, DHDDS, RPS6KA3, PRKAR1A, VPS13A, WASHC5, MECP2, ARL6IP1, LEPR, GNPTAB, SYNE1, TREM2, RRM2B, ACAT1, EEIG1, NDRG4, ARHGEF9, FARP1, SLC16A2, FUT9, APC, INS, INPP5K, ANXA11, KCNJ10, CSTB, EIF2S3, ZNF483, WNT7A, RBPJ, SORL1, RNF43, BSCL2, SCN3A, GNB4, EXT1, CRLF1, MAP1B, WAS, KDM5C, FKRP, TTPA, TBCD, SIGMAR1, NAA10, ARV1, SHANK3, TOE1, LRFN5, HDAC8, MATN3, UCHL1, LRIG2, GCDH, CYB5R3, B3GALNT2, DUSP6, NSMCE2, HK1, FGF12, EXOSC3, SELENOI, MLH1, LIN28B, NFIB, GLE1, RLIM, RARS1, CEP290, ACER3, TWNK, DLL3, NDUFAF3, RELA, PEX3, MTOR, PDK3, KIF1B, SLC19A3, L1CAM, GJC2, USP9X, PEX6, APP, XPR1, ADGRG1, RNF113A, SGO1, VAMP1, FA2H, ASAH1, COMT, RAB27A, TSHR, CPLX1, EBF3, SLC39A4, SETBP1, HCN1, POLG, NAGA, CD46, NGLY1, CCDC22, SLC1A2, KCND3, IFT172, RNASEH2A, ACADSB, CPT1C, PTDSS1, SPEG, MAN2B1, MAOA, PEX1, CHD1, EIF2B1, ACOX1, CILK1, VPS13C, ACSBG1, CYP27A1, PDGFB, ROBO1, MDK, SMC1A, GNAS, ARFGEF2, ADGRV1, RBM10, REEP1, SUMF1, ATP6V0A2, HMBS, ACTG1, CDH23, FRMPD4, ATCAY, CDHR3, VPS35, ACAT2, PRPS1, DCHS2, MBP, HES7, ASNS, SCO1, HCCS, GRN, RAPGEF2, ATP1A3, HYCC1, DAO, PYROXD1, APC2, LRP4, ACO2, RAI1, CD109, NDE1, PRSS12, CD79B, KIAA0586, GAS1, ACADS, CALM1, EHMT1, LRRK2, SNCA, IQSEC2, AIMP1, ATP2B3, ZEB2, NDUFA12, ATXN2, MYO9A, RIPPLY2, TUBB2A, FBXO7, WDR62, FHL1, PGAP1, MAPT, MTM1, WDR81, CENPE, NEK9, ARID2, SLC35C1, TMTC3, WRN, ACVR1, GUCY1A1, SCN1A, GIGYF2, CASQ1, CFL2, AUH, KLHL41, ACTA2, SCN1B, ACTB, MAX, NDUFAF6, WFS1, ARHGAP1, KIAA0753, SDHA, FLVCR1, RYR1, UFC1, UBTF, CRK, SDHB, CRKL, PSMB3, GDNF, CHD4, RREB1, NFASC, PCDH19, ZFAND6, PCNT, OFD1, MAP6, USP54, EPCAM, EPB41L4A, INSR, SPR, SPTAN1, NME7, FGFR1, CXCR4, PDE8B, SCYL1, NOL3, MAT2A, WDR4, PHACTR1, APTX, SIK1, TBK1, PARK7, TBCK, FIG4, EARS2, PLCB4, SACS, TRPC5, GRM1, GUCY1B1, RPS20, SAMD12, PRX, ENG, GAN, NECAP1, TNFRSF13C, NACC1, HLCS, KATNB1, CSPP1, NDUFS1, SQSTM1, ANO5, CTSC, FGF17, B4GALT5, GRIA4, PTPN22, AFG3L2, ETHE1, PDZD7

Column: final_pnc_supptables_bhad142.xlsx-Table_S14-Unnamed_30
Caption: HumanHap550 Genotyping BeadChip v1.1, Illumina HumanHap550 Genotyping BeadChip v3, and the Affymetrix AxiomExpress platform (**Supplementary Table 1**)  Click here for additional data file
Genes (297): L2HGDH, SDHD, APTX, ZNF711, SCN1B, SLC25A19, NFASC, ITPR1, MEST, CEP290, AUH, PET100, SH2B1, FBXO7, B3GALNT2, CALR, SMG9, SBF2, KDM5C, PCDH19, POU3F4, SCN9A, BCR, POLR1C, PDHA1, TOX, CPOX, OPA3, ACAT2, RPS20, KCNAB2, FA2H, VPS35, NDUFA2, LARGE1, SMN1, MEIOB, ACADM, WDR4, CSNK2A1, SCN8A, N4BP2, SLC1A2, CHD2, HLA-DRB1, PSPH, FLVCR1, POR, FKRP, ETFA, PTCH2, RPS23, DHDDS, ACOX1, COX8A, GLYCTK, SIGMAR1, ETFB, ARHGEF10, SGCA, EIF2B4, ALAD, RPGRIP1L, ACTG2, NAA10, KCND3, FGFR1, SLC18A2, CAPN1, SLC1A3, MAPT, CCR1, ATL1, CHMP2B, ACP5, SCARB2, EPS15, TRIO, MEIS3, EXTL3, EBP, GBA1, SLC35C1, CDH23, DNMT1, CENPF, GNB4, HNRNPA1, SDHB, APC2, GLE1, ADAT3, SPEG, MAX, RORB, RNF168, CENPU, TRPC3, NFIX, PDE6B, AIFM3, NDUFAF3, TWNK, CEND1, SQSTM1, MYO1H, COPB2, H4C12, IGHMBP2, ARFGEF2, NAGLU, RLIM, CPLX1, RBM20, HLA-DPB1, PLEKHG4, ATP1B1, FLCN, NAGA, IKBKG, HMBS, NLGN4X, SACS, MLH1, SLC35A1, NPEPPS, PLEKHG5, TSC1, PEX3, KIF1B, INPP5K, CYP27A1, AIFM1, PDZD7, ARNT2, DUSP6, KRAS, RBM10, CASQ1, KHDRBS1, PCLO, EHMT1, UBE3A, SYNJ1, GAP43, FTO, IFT88, RARS2, INPP5E, KCNT1, RRM2B, FUS, LAMA2, ACTB, CD109, DMD, CHD7, NR4A2, SEL1L3, PXK, RASA1, FOXN2, TRAK1, PDGFB, FASTKD2, DNAJC19, RTTN, HACE1, ITGA2, SMARCB1, KIAA0586, WDR81, SMC1A, PODXL, RPS6KA3, GJC2, NUS1, SNRPN, ACADSB, MYO9A, SMARCAL1, ACD, TAF15, AFF2, SOD1, AMBRA1, SDHC, PSEN1, DDOST, HIKESHI, STUB1, TBK1, NPC2, PLA2G6, MDH2, AK9, ZCCHC7, FAN1, KIZ, ASH1L, SPIB, PRNP, PDYN, HCN1, GCDH, SLC25A15, ZNF423, HCFC1, GRIA4, SNCA, LMNB1, ARX, DYSF, AIMP2, SDHA, ARID1A, EIF4G1, CARD10, PEX5, RPS7, ASPM, WFS1, TMEM216, NRXN1, LAMA1, OPA1, VCP, MAL, EARS2, ISCA2, ACTA1, NR3C1, REEP2, ACAT1, BTF3L4, SLC19A3, TUBB, SAR1B, POLD1, PKD1, PEX14, PAH, B4GAT1, TAPT1, TOR1A, NDUFV1, NADK2, REEP1, PEX6, DHCR24, DAO, DLL3, ASCL1, GLI3, UFC1, ATR, PIK3R2, DNM1L, ERAP1, POLG, MACF1, CDK10, SCYL1, LAMC3, ABCC8, NECAP1, FGFR3, HNRNPA2B1, GCH1, ARV1, EXT1, AGK, TPP1, BCKDHA, PIGV, HAPLN2, PON2, EXT2, ATP6AP2, AASDHPPT, CREB5, MAP3K5, AHCY, KATNB1, ATRX, HMGA1, YWHAG, CDKL2, NDN, CCND1, PEX7, B9D1, SLC22A17, EBF3, GDF9, RREB1, MRPS16

Column: final_pnc_supptables_bhad142.xlsx-Table_S14-Unnamed_31
Caption: HumanHap550 Genotyping BeadChip v1.1, Illumina HumanHap550 Genotyping BeadChip v3, and the Affymetrix AxiomExpress platform (**Supplementary Table 1**)  Click here for additional data file
Genes (286): TCTN1, VANGL1, PET100, NDP, SPTLC1, SPTBN2, KCTD12, FLCN, FLVCR1, CA8, LFNG, RPS10, EXT2, GRN, KCNAB2, UFC1, KCNJ6, FARS2, RRM2B, HSPB1, MSH2, TRAIP, BAZ1B, NMNAT1, PHGDH, CNKSR2, SPTAN1, VPS13C, CAMK2A, MRPS16, WDR62, PRKAR1A, DNAJC18, CHKB, ETFA, KDM5B, SHISA4, ASS1, L1CAM, FGFR1, USH1C, RPS6KA3, TSC2, DNAAF9, CCDC174, LRSAM1, SZT2, SDHA, TBC1D24, NDE1, FGD4, COPB2, SYT6, MYO9A, COX15, ARX, ACTA1, SYNE2, LRRC8A, B3GLCT, L2HGDH, NDUFS8, SLC9A6, ASAH1, ANO5, BTK, FUS, FDXACB1, ATP1A2, DAO, SLC2A1, MADD, PDGFRB, ACER3, SHISA2, XPA, HARS1, ETFB, FXN, GDAP1, POLG, FUZ, IGFBP5, RAPGEF4, COLQ, PDHX, LOX, GJC2, SCP2, AFDN, KCTD6, SLC6A17, CDH23, HCN1, DDR2, UCHL1, KLC2, ACD, HMBS, COX7B, NUP62, SHANK3, TBK1, ZNF335, ADSL, MCM4, UBAC2, ZFR, ATP2B3, ACVRL1, SLC25A15, KLHL41, PINK1, KIAA0586, GNAI3, LGI3, AK9, LRRK2, FGFR3, PAH, SLC39A4, VPS13A, KCNQ2, NUP88, ITGA2B, KATNB1, KIF1A, KIF7, RCC2, SCARB2, DHDDS, TCIRG1, ACADVL, ADAM9, NTHL1, MAPT, ALS2, INS, ENPP2, VPS35, ZC4H2, MRPS6, CPLX1, TSEN54, PCDH12, GJB6, TNFSF4, SPG7, ETFDH, ATP7B, EIF4G1, HLA-DRB1, EGR2, INPP5K, PNPO, DDB2, SLC33A1, CD200, ACTB, PDHA1, MATR3, UBA3, SLC20A2, NADK2, HLA-B, ETV1, RNASEH2C, PEX1, RREB1, PDE6D, TRPM4, PEX6, KCNJ10, TMEM216, CWF19L1, MRPS34, ABCA7, DCHS1, LAGE3, FOXG1, GCH1, EIF2B3, ADGRG1, GLDC, B4GAT1, COL25A1, PSMB8, KDM5C, DNM2, SYT2, CYP27A1, LMO3, NSUN2, ACTG1, EHMT1, BDNF, MC1R, KIF4A, ERAP1, PLEKHG5, ACP2, ACO2, NT5C2, NANOS1, POU3F4, POLR3A, SACS, SAMD12, ARMC5, PDYN, CHMP2B, GPM6A, CLTC, PHF24, BCKDHB, SPRY4, LAMP2, NDN, DUSP6, NAA10, PYROXD1, CHPT1, NTRK2, AGPAT2, IFT172, ACTA2, SMC1A, CEP290, NUDT3, USP22, LRP5, CHD3, KIF1B, SQSTM1, TWNK, SLC30A10, PAX6, TUBA1A, CPS1, FA2H, SLC18A2, ATP5MC1, PAK1IP1, WDR81, SCN3A, GNAI1, MANBA, NOVA1, TUBA4A, HMGCL, CWC27, B3GALNT2, NNT, COXFA4, ATRX, PTDSS1, GLUD1, ASPA, WDR73, TOR1A, DNAJC19, SLC35F1, NDUFA2, APTX, NDUFS2, PIK3CA, HSPA12A, H2AC15, GBA1, HNRNPA2B1, VCP, ANO3, PEX10, CIZ1, DNMT1, ABI2, GNPTAB, SYNJ1, ABHD12, RNF113A, PALB2, PCDH19, HPCA, STAG1, TXNRD2, SLC19A3

Column: final_pnc_supptables_bhad142.xlsx-Table_S14-Unnamed_32
Caption: HumanHap550 Genotyping BeadChip v1.1, Illumina HumanHap550 Genotyping BeadChip v3, and the Affymetrix AxiomExpress platform (**Supplementary Table 1**)  Click here for additional data file
Genes (296): PHLDA1, RNASET2, SMC1A, RNF113A, KMT2A, GLYCTK, FAM135A, CENPE, MYO1H, CAPN1, FRMPD4, DTX4, ACTG2, UCHL1, WARS2, SON, LRRK2, SOHLH1, AK5, PSMD12, AIMP1, TYMP, RNASEH2A, KCNQ3, HYCC1, SYNJ1, GRIA4, PRX, MAP3K20, PURA, FKRP, PTPN22, ATP6V0D1, SLC19A2, HMBS, DYNC2I2, TMEM70, HERC2, COX10, NMNAT1, PDE8B, ARX, HYLS1, PARK7, B3GALNT2, PFN1, DNAJC3, ESF1, KCTD17, AIP, BZW2, GLUL, YY1, FXN, GDAP1, ABCB6, SINHCAF, KCNJ11, MCM4, CARMIL1, SLC35C1, SIGMAR1, CPLX1, TSEN54, HCRTR2, TRPC3, ACOX1, ADAR, KHDC4, CDHR1, L1CAM, TWNK, DCAF17, COQ2, STX1B, CHMP2B, KDM5C, CLCN3, CHD3, ADGRV1, TMEM240, MATR3, PDZD7, SCN1A, COXFA4, NDN, UQCC2, PDK3, RRM2B, FGFRL1, LEMD3, MECP2, EDNRB, ACTA2, ZC3H8, GPX4, PDGFB, SOX5, TMEM94, SPTAN1, GLE1, TCOF1, CNTNAP1, KATNB1, SPRY4, TBK1, IKBKG, LAMC3, ELN, CA8, USP9X, GBE1, TK2, SZT2, NDP, COMT, IER3IP1, PRRT2, ATXN7, NDUFAF3, HCN1, NAGA, ZSWIM6, CUL7, PRNP, ASNS, PRKAR1B, QRICH1, NRAS, CACNA1E, VPS33A, ATL1, ATCAY, GJC2, ABRACL, CUBN, CHD7, TBP, ABCA7, KIF1B, PAFAH1B1, PRLR, SYT2, VAMP1, KIF1A, DHDDS, SPR, MAPT, BCKDHA, KIAA0586, PAIP1, GOLGA8B, PDHA1, SCN2A, VCP, STUB1, BTN2A1, RNF168, LYST, WDR81, ACVRL1, DAG1, OGFOD2, OCIAD1, SMCHD1, NAA10, ACTB, NUP62, LRSAM1, STAG3, OS9, KLHL41, LTBP3, CYB561, ZFYVE26, ANTXR1, BLTP1, AP3B2, KLC2, SPTBN2, MAT2A, RIPPLY2, LITAF, GNAQ, GCDH, CDC42, INF2, MMP16, HNMT, NDUFS4, CAMK2B, FA2H, ARL13B, ACADS, LGI3, NTN1, TTR, APC, RFC2, B2M, NDUFA6, DDHD1, DCC, ACTG1, SLC25A15, TMEM216, EXT1, RAI1, GNS, HSPB8, NTRK2, TPRKB, FGD4, COPB2, TNFRSF11A, ITPK1, NBN, VPS13A, KIF4A, MEF2C, LAMA1, TUBB, SPTLC1, CHD2, ACAT1, MAP3K5, EDN3, FKTN, LAMB2, SGCG, SNAP25, ETFDH, NPAP1, LAGE3, ACY1, EIF4G1, SQSTM1, SLITRK1, CLN5, PSEN1, NDUFV2, CD109, GPIHBP1, NFASC, SCYL1, NAPB, ADGRG1, WNT7A, SEMA3E, SDHA, LAMP2, ACTA1, L2HGDH, BHLHE41, RPS20, CCDC174, AFG3L2, ATP1A2, ACO2, RPS6KA3, SLC3A1, EEF1A2, RTN2, NR4A2, VPS13C, USH2A, OSBPL1A, H2AC16, GATA2, ZNF423, DAB1, VPS35, SIPA1L1, SLC19A3, ETFB, POMT1, SMN1, BAZ1B, APTX, RET, NDUFA9, CRIPTO, SCP2, DNAJC19, PEX10, LRTM2, ETFA, ITGA7, PEX7, GRIA2, TPPP, DOLK, ASCC1, NRTN, SDHD, HCCS

Column: final_pnc_supptables_bhad142.xlsx-Table_S14-Unnamed_33
Caption: HumanHap550 Genotyping BeadChip v1.1, Illumina HumanHap550 Genotyping BeadChip v3, and the Affymetrix AxiomExpress platform (**Supplementary Table 1**)  Click here for additional data file
Genes (292): LAMA2, MAX, PDGFC, MTFMT, POMGNT1, SIGMAR1, PET100, ACTB, UFC1, USP9X, TBP, GDI1, RBBP8, NBN, GTF2H3, TIMM50, BUB1B, BLTP1, FGFR2, LRRK2, TSC1, SORL1, ARSI, NDE1, GLDC, LITAF, GRIK2, APTX, WIPF1, SLC16A2, CIC, SMARCA4, SCYL1, SLC52A3, PFN1, MC1R, COX6B1, NAA10, TDP1, GCK, PAM16, ATP6AP2, DSTN, KCNJ6, RNASEH2C, RHOBTB2, BDNF, PEX1, SGCA, GCSH, BCKDK, SOD1, LRP1B, OPA3, DYNC2LI1, GCDH, TRPS1, SAMD12, SGCE, NFKB2, RTN1, HFM1, MSH2, SPR, PSAP, PIK3R5, KIAA0319L, ALS2, ZSWIM6, RREB1, PCDH9, NDN, APP, NR2F2, TMEM216, ACOX1, RTEL1, SPTBN2, RAI1, NTRK2, PTS, SYT2, PACS2, RPS21, SLC35C1, AR, NUS1, SDHB, RPS15A, CAPN1, POLE, ACOT7, ZNF335, GJC2, CP, RMND1, ANK3, ZNF704, ATP1A2, TRIP11, ATP6V1D, NOTCH3, TSPAN18, TFG, GLYCTK, CEP290, CC2D1A, MFN2, SUCLA2, KATNB1, SLC25A1, ADGRV1, IDUA, INPP5K, PDYN, GPM6A, ACP2, POMT1, AGPAT2, VPS35, KCNAB2, ALDH18A1, MPLKIP, EXOSC2, TCAP, SMC1A, CTNNA2, ZSCAN26, ARNT2, SAR1B, MDH2, CRIPTO, ACTG1, DDHD2, LAGE3, EXTL3, PRNP, PLXND1, KCNH1, MEF2C, MRPS34, PELI2, DHDDS, SQSTM1, ATP8A2, RFC2, TMEM144, HNRNPA1, SCARB2, CLDN16, AMACR, PSMD12, SCN8A, COL1A1, MECP2, MATR3, PDHA1, TSPAN2, ACO2, IRF5, SDHD, LOX, PIP4K2A, MKS1, TMEM237, VAMP1, IGHMBP2, QRICH1, NDUFA9, ACP5, PDZD7, NEB, WDR81, ARX, RBM10, CACNA1G, GRIN1, SLC19A3, BCKDHB, ELOVL5, LRP5, RSPO2, DNAJB6, FKRP, NAXD, NUP88, SARDH, EVC, PMPCB, MCM5, PDGFB, NDUFAF2, CNIH1, SLC9A6, GBA1, EHMT1, KCNQ3, RERE, SLC30A10, OCRL, UNC13A, FAM171B, TRAIP, DAG1, EXT2, ACER3, CC2D2A, ATXN3, MYO5A, DNAJC19, SPTAN1, GJB1, KRIT1, CEP97, IKBKG, KIAA0586, NACC2, ETFDH, PSEN1, SIK1, CDHR1, TMEM43, EIF4G1, EPHA4, CASQ1, CPLX1, NCF2, RNF113A, COLGALT1, DNM1L, CHD2, GPR161, XIAP, PTDSS1, SRD5A3, HLA-DRB1, ANKRD11, NDP, CAMK2A, ACVRL1, CADM2, SBF2, SZT2, ATP2A2, NUP107, FBXO2, RASGRF1, MED12, GABRA1, ANXA11, GRN, NCAPD2, IQSEC2, GDAP1, TAF15, ITGA11, GJB6, FIG4, ALG13, DYNC1H1, SLC25A15, RPS6KA2, APC2, CHD7, COX15, HLA-B, SCN2A, SLC35F1, SPG11, TCIRG1, ACTA1, ACAT1, POLG, WFS1, RRM2B, TRPC3, PSMB8, ACTG2, LAMB1, HNRNPA2B1, CDH23, TREM2, TBK1, MAPT, CDK13, RPS20, AMPD3, NEIL3, MAPRE2, PRRT2, NEUROD6, CDH6

Column: final_pnc_supptables_bhad142.xlsx-Table_S14-Unnamed_34
Caption: HumanHap550 Genotyping BeadChip v1.1, Illumina HumanHap550 Genotyping BeadChip v3, and the Affymetrix AxiomExpress platform (**Supplementary Table 1**)  Click here for additional data file
Genes (281): RGS9, RNF157, FXN, MAT2A, C4B, ACTA1, IKBKG, RERE, CAMKV, GLE1, TUBB, ACVR1, ACVRL1, TBK1, JMJD1C, ANXA11, DNAJC12, CUBN, EIF2S3, ACTG1, PTPRN, SIN3A, EDN3, SLC35C1, PRPH, NDE1, FLVCR1, MAOA, CHRNA7, EIF4E3, MYO9A, WRN, CHD2, SLC9A6, RPS20, TYMP, FUS, DDX10, DAG1, SPTBN2, POMGNT1, SCN1A, TRMT1, TMEM70, KCNJ11, IMPDH1, DLL4, CLN3, HSPB1, SAMHD1, BCOR, TSC1, SLC52A3, ZNF335, RPL29, DYSF, ATP8B2, ABCA7, PDGFRB, SPG11, LRRK2, PTDSS1, MCM4, TSC2, SPEG, ARFGEF2, CPOX, HADHA, NADK2, CHAMP1, NTRK2, CPLX1, COL1A2, GRM5, CIZ1, RBM10, PEX6, SCYL1, GRIA2, ADAR, HYLS1, CPT1C, POMT1, GNAQ, B3GALNT2, ALDH1A3, ACTB, SGCE, APP, GRIK3, SMARCB1, INS, MAPT, POLG, GMNN, CLTC, CILK1, CARMIL1, RARS2, UPF3B, MNAT1, FLVCR2, SLC20A2, PRRT2, PEX10, APTX, TCIRG1, FA2H, GCLC, CISD2, ZFR, SAMD12, LAMA1, GTF2IRD1, CA11, ST3GAL3, TTLL5, CAPN1, EXTL3, DHDDS, ADGRV1, CHD3, NFIA, KIF1B, CNRIP1, PSEN2, CCR1, GRID2, AFG3L2, PEX1, ATP1A3, CDK17, RPS6KA3, ATXN3, NDUFA1, PEG3, CDK6, WNK1, RNF113A, HMBS, NUS1, MRPS22, RAI1, B4GAT1, CNKSR2, ETFB, FOXG1, ATL3, AIMP1, POLR3A, COX15, NAA10, TBL2, UCP2, PFN1, SMARCAL1, PPP1R15B, SGCG, GLYCTK, GCH1, ARSI, TTN, TWNK, MEN1, DCAF8, MATR3, NSD1, NR2E1, CYP7B1, SPTAN1, TMEM63A, STAMBP, SUMF1, NAGS, DCAF17, SQSTM1, ACO2, FAM184A, MAX, DPM3, PARK7, CFL2, PCDH19, ACADSB, CD109, SYCP3, STX1B, HUWE1, EIF2B2, AP1S2, PDE10A, PEX12, KIF1C, SFMBT2, CEP290, VCP, KLC2, TTBK2, ACADS, CMTM5, KCNE5, ISCA2, RPS17, DYNC1H1, SLC6A17, SCN1B, RNASEH2A, ITGA7, SYT2, TLE4, SCN9A, DDX55, TMEM216, TOR1A, OTUD6B, CHMP2B, DNAJC19, SGCA, BUB1B, NDP, CRIPTO, NDUFA10, DAB1, SLC19A3, TBP, CCSER1, UQCRQ, FGD4, FGF14, EYA1, SIGMAR1, ACTR2, MDH2, F2R, FAS, BAZ1B, TTC19, SYNGAP1, IQSEC2, TRAPPC12, PEX7, KLHL41, CYP27A1, ACY1, MECP2, CENPF, NAGLU, GSDME, DNAJC21, ATXN10, PJA2, SDHA, KIAA0586, S100B, NPAP1, SMAD4, SLC39A14, INPP5E, PRNP, MICU1, GIGYF2, PDE4D, USP9X, VDAC2, FBXO5, PKP4, GRN, KDM5C, TRIO, TMEM138, COQ4, GNAS, ZSWIM6, LIN7A, CD79B, SLC25A1, LRSAM1, SMC1A, CAMK2A, L2HGDH, DCC

Column: final_pnc_supptables_bhad142.xlsx-Table_S14-Unnamed_35
Caption: HumanHap550 Genotyping BeadChip v1.1, Illumina HumanHap550 Genotyping BeadChip v3, and the Affymetrix AxiomExpress platform (**Supplementary Table 1**)  Click here for additional data file
Genes (285): GUCY1B1, TMEM216, TBC1D23, KIF1B, ECHS1, CNTNAP1, XK, SLC22A5, HLCS, MLH1, PCDH19, FA2H, DNM2, PLA2G6, LAMB2, BCKDK, NAA10, CHD3, KIF18A, NGLY1, NFIB, ISCA2, CAPN1, FGF8, SIN3A, ABCD1, TAF15, ELAVL3, CD46, TRPC3, COL25A1, BRD4, PDHA1, RBM10, COPB2, APP, PLEKHG2, NDN, CCR1, SYCE1, PHGDH, ANKRD11, CHD7, AMACR, PEX12, NOTCH3, RNF170, PLEKHG5, UCP2, PROS1, SLC35C1, TOX, TK2, ZWILCH, PRXL2A, CPLX1, NALCN, SDHB, TTPA, BBS1, TUBB4A, NFASC, TSC1, AP1S2, TBCE, RREB1, CEP290, CCDC174, RET, EXT1, IGF2BP2, WNK1, CENPE, ADGRV1, ACAT1, SPTAN1, MPLKIP, SLC16A2, LITAF, GBE1, DAG1, ARHGEF9, CNTNAP3, NEB, BSCL2, GRIN2B, GLRB, FGFR1, TREM2, AIFM1, SMC1A, USP9X, B3GAT2, KLHL41, KCNJ10, MDH2, VANGL1, HLA-DQB1, AHDC1, APTX, MAT2A, ACTB, HYLS1, ECM1, CDK9, SKI, HDAC11, WDR62, ACOX1, GLUL, ADAR, ETFA, MTUS1, BMS1, NADK2, ACER3, TRIP4, DNM1L, TMEM240, GRN, CHEK2, PLCB1, NTN1, ADGRG1, DHX38, LSAMP, EIF2S3, LAGE3, FOXG1, ATRX, GRIN2D, PKP4, EFHD1, SEMA3B, KIF5A, GTF2H5, SYT14, SORL1, MC4R, PEX6, HSPB1, PDE9A, WDR81, NCF4, NDUFAF6, CDHR1, MED12, VCP, EIF4G1, SCP2, ATXN3, UBAC2, MECP2, GBA1, SQSTM1, ANTXR1, AIP, LMNB2, HYCC1, POMT1, ACADM, DNMT1, ATP13A2, HECW2, MYO9A, ACO2, VPS13A, NAGA, KMT2E, KATNB1, RNASEH2C, SPTBN2, ARFGEF2, ITGA7, LAMA1, WLS, CWF19L1, WWOX, NTRK2, CDH23, MEIS3, TUBA8, NDUFS8, HCN1, TMEM107, CYP2U1, TP53, DLAT, SAMD12, NDUFA10, GATA2, LRRK2, UPF3B, PCDH12, ETFDH, PDYN, GRIP1, ARX, TBK1, PREPL, IDUA, POLR3A, CYP27A1, PEX1, LINGO1, SCYL1, SIK3, ACP5, MAPT, DHDDS, ELN, CMTM4, EYA1, INS, FBXO7, ARHGAP31, POMGNT1, ACTG1, ARNT2, PDGFRB, EPHA4, GSS, WFS1, AGRN, OFD1, COQ7, GNB5, RNF113A, GMPPB, CTDP1, GTF2IRD1, HMGCL, COQ2, TBC1D24, INPP5E, CYFIP2, HACE1, NPAP1, PRX, PTS, FAS, KLC2, NDUFA9, NAXD, MEF2C, COLQ, ARL13B, RYBP, ACSL6, MPDZ, MAFB, CARS2, KIF1C, SCN3A, BAZ1B, CNTNAP2, EPB41L4A, NDUFAF3, KDM5C, PTCH1, APC2, CACNA1H, GCK, LRSAM1, IQSEC2, MYO5A, FKRP, ACYP1, SLC46A1, DAB1, PEX3, SCN1B, SUCLA2, LBR, TSC2, SCN9A, KCNJ11, SLC6A17, AK9, PET100, CHD2, ATP5IF1, EXOSC3, COX7B, CDH13

Column: final_pnc_supptables_bhad142.xlsx-Table_S14-Unnamed_36
Caption: HumanHap550 Genotyping BeadChip v1.1, Illumina HumanHap550 Genotyping BeadChip v3, and the Affymetrix AxiomExpress platform (**Supplementary Table 1**)  Click here for additional data file
Genes (282): KHDRBS3, MEST, TAF1, PEX10, MRPS33, FLVCR1, MAN2B1, LRRK2, RPS17, NFIX, NDUFS4, GTF2H5, CYP7B1, RBPJ, TYMP, GDAP1, IQSEC2, DPY30, GM2A, KATNB1, VAMP1, RNASEH2C, RTEL1, APTX, MME, HDAC8, ADAM19, PRPS1, WDR81, ADAR, TSHR, PRKAR1A, BCL11A, ITPR1, FXN, BCAT1, PCDH12, DHDDS, BAG3, TRMT1, CTNNB1, MSTO1, PSPH, LITAF, SIGMAR1, UCP2, TFG, ANXA11, INS, ADCY5, CHD4, INPP5E, REEP2, PYROXD1, ZSWIM6, AP3B2, SDHB, RBM10, SMS, SYT14, MAP3K1, UBTF, CSNK1E, AIP, NIPA1, CYP27A1, KIF1B, CEP135, SNAP25, AK9, RNF113A, CAPN1, CNTNAP3B, CHMP5, NUP62, VCP, POMK, SCN2A, PEX11B, INO80D, ABCC8, COASY, EPG5, WNK1, EXT2, ASNS, CBS, NAA10, ZNF770, ATL1, LEMD3, PLPP5, TMEM240, INPP5K, KCNAB2, ZNF423, PRKRA, GCK, CTDP1, NAGA, SMARCC2, RNASEH1, TSPAN3, HCN1, RAPGEF4, PFN1, PLD1, SDHC, FKTN, NDUFV2, GBE1, GRIN2D, POLR3A, MPDU1, GNPTG, ACTB, DYNC2H1, ACTG2, NFASC, RPS20, LYST, SPEG, PIGH, SHANK3, CST3, SAMHD1, AGPAT2, PLEKHG5, CLP1, PSMD12, TWNK, SLC25A1, ATXN3, PLAGL1, XRCC1, ALDH18A1, MDM2, PRPF3, FUS, PRX, DOCK6, COPB2, JRK, VPS35, PEX13, EDNRB, UBAC2, ME1, MCCC2, NAXD, FARSB, SELENOI, TPPP, LAMB1, NDUFA2, IKBKG, SLC39A14, FGFRL1, L1CAM, GRIN2A, NAV3, RREB1, ACTA1, STAT3, CTC1, BRWD3, DYSF, ACO2, SIRPA, ANO5, ATP8A2, SELENON, GCH1, GIGYF2, ATP6AP2, RRM2B, PSMD14, HMGCL, FRMD4B, DAG1, TMEM138, HLA-DRB1, CHMP2B, DNMT1, FBXO7, SMAD3, JPH3, NDE1, BCL2, DLL4, GLUL, PEX1, FAM227A, NR4A2, TMEM216, NEB, CPLX1, LAMA1, NDN, TPP1, SLC46A1, PDYN, MCM5, SLC19A3, TBCD, TMEM231, MED17, KCNQ2, TESC, NDUFA10, EXOSC8, PEX7, DNAJC19, FTL, ZNF91, GDF9, PON2, FGFR1, KLC2, ASTN2, TSEN54, CLMN, DCTN1, ACTG1, BCR, RNF135, RELA, RPS6KA3, DOLK, PBK, TBCE, MDH2, GJC2, PDHA1, MEF2C, AKT1, MC1R, RNASET2, ADNP, USP9X, EZH2, CDHR1, TREM2, BACH2, TSC2, GBA1, PORCN, ABCA7, SCYL1, CAPN3, DYNC2I1, ARX, POMGNT1, KIAA0586, CAV1, NBN, NPAP1, FLVCR2, TMEM237, NTRK2, PGK1, AFG3L2, ALG14, KDM5C, MLH1, PEX19, CHD2, WAC, APC, SMC1A, PDGFRA, APC2, ATR, PEX6, ARID2, PTS, PRICKLE2, NKAIN2, TMEM70, GPX4, PLXNB3, ETV1

Column: final_pnc_supptables_bhad142.xlsx-Table_S14-Unnamed_37
Caption: HumanHap550 Genotyping BeadChip v1.1, Illumina HumanHap550 Genotyping BeadChip v3, and the Affymetrix AxiomExpress platform (**Supplementary Table 1**)  Click here for additional data file
Genes (274): HIKESHI, ENG, CPT2, FA2H, ACY1, ZNF738, PORCN, ELAVL2, PYCR2, MTFMT, TSPYL1, ADGRV1, ADAM23, PCDH19, AGTPBP1, TREM2, NPAP1, PON2, RFC2, CHRNA7, GFM1, BCS1L, LAMA2, CLN5, CEP126, CTC1, PHACTR1, HYLS1, MCCC1, OPA3, MSH2, HES7, RAB11A, POMGNT1, RPS19, PRRT2, NR4A2, ACO2, CD200, ZNF365, KLRC4, PTPN22, SPTBN2, MEF2C, KIF11, TAF1, SAMD12, NAGLU, EIF4G1, FXN, ALDH18A1, DCTN1, CHD7, CC2D1A, ZSWIM6, RAB33B, PEX14, TK2, RNF113A, PEX1, DAG1, CNKSR2, UBE3B, MECP2, HDAC8, SLC9A6, POMC, ZFPM2, FRMPD4, ALS2, FAM171B, SUCLG1, MSTO1, AKT1, LAGE3, CP, SLC31A2, BUB1B, WNT7A, VPS13A, COQ2, TMEM38A, FH, SURF1, TSC2, KATNB1, HSPB8, KDM5C, FLVCR1, CC2D2A, GBA1, NCOA4, SMC1A, DPM3, TMEM107, OCRL, KLHL42, PEX6, TFG, TMEM216, PEX16, FAS, GATAD2B, APTX, SMAD4, COLQ, ATXN3, GABRA5, NDUFB1, GMPPB, TSC1, CCDC174, KIF1B, APC2, NEB, SDHD, ASXL3, AMACR, INA, HCN1, PPP1R9A, FANCL, SCAMP1, MCM4, ARID1A, ACVR1, FBXO7, SCP2, ERAP1, SYT1, RRM2B, SOD1, ISCA2, GNA11, COX8A, SOX12, ACP2, ACOX1, SAMHD1, MMP16, CHAMP1, WARS2, PTCH1, DCC, NAA10, TACC1, KSR2, ISLR2, ACTB, LRRK2, VPS13C, BEX2, NUP88, OPA1, FKRP, HERC2, SCN3A, CERT1, VAMP1, USP9X, GCDH, SYNGAP1, FUS, PHF8, MRPS22, ECE1, TRIO, FGFRL1, DBH, DAB1, CEP41, FARSB, CACNA1E, EIF2B5, CAV1, RPS6KA3, MAPT, POMT1, BAZ1B, SUCLA2, CEP63, SLC52A2, SELENOI, RSPO2, TSHR, PLAAT3, PDYN, KLHL41, PKM, NREP, MC1R, CENPF, TMEM138, CYP27A1, LARGE1, PRNP, ARX, PTK2B, TAOK1, ZFYVE26, SMARCC2, ADCY5, LAMA1, PTDSS1, TMEM178B, VCAN, RBM10, CPLX1, HACE1, SYT2, ASNS, ST3GAL5, VCP, DBNDD2, GDAP1, CNIH1, PDK3, PRPS1, GCH1, SDHA, FAN1, GRIN2A, SNRPN, TTN, RRAS, EWSR1, TRAIP, EXT2, NAGA, GSN, POLG, PMM2, RBM28, ADAR, SYNE1, NTRK2, B3GALT6, PLEKHG5, SNTB1, HES6, MDH2, ACTA1, INSR, PDSS1, KIAA0753, CHMP2B, GJC2, SCN1A, ACTG1, L2HGDH, RBPJ, SLC25A19, CNTNAP1, FGF8, PDE10A, CILK1, HNRNPU, WDR81, HADHB, SCN8A, BCL6, HIRA, PEX10, BRIP1, B4GAT1, RFC1, SIK1, NSUN2, SBF2, PFN1, ROBO1, AIP, CRK, PRKRA

Column: final_pnc_supptables_bhad142.xlsx-Table_S14-Unnamed_38
Caption: HumanHap550 Genotyping BeadChip v1.1, Illumina HumanHap550 Genotyping BeadChip v3, and the Affymetrix AxiomExpress platform (**Supplementary Table 1**)  Click here for additional data file
Genes (281): KIAA0586, PLEC, LRRK2, NDP, DAG1, MYG1, GCSH, TWNK, TSEN2, RNASEH2C, PAK3, MATR3, BUB1B, ROBO2, SMARCE1, FASTKD2, SCD5, TMEM216, ATP1A3, LRSAM1, CYB5A, DNMT1, EXOSC3, NAA10, DAB1, FAS, INPP5K, CD46, SPG21, SIK1, SHANK3, PTEN, NNT, CHST6, SUCLG1, MEIS2, PEX10, GDAP1, ACVRL1, EIF4G1, AHCY, COPB2, JAKMIP2, RBM28, TBP, ARSG, MECP2, TUBA8, DYRK1A, KLC2, FAM227A, MDH2, RPS6KA3, WDR81, SNAP25, MICU1, SIGMAR1, PRX, SLC1A2, MSH2, COL1A1, CTC1, PTPN22, KCNJ10, GLYCTK, CLTC, DPM3, SMC1A, KIF14, L2HGDH, PCDH19, SDHB, NMNAT1, SPG11, MAX, NCF2, CNP, PBX1, SPTLC2, COQ2, PRPS1, MAMDC2, CHN1, WNK1, SLC6A17, APC2, PLA2G6, HIRA, SCN2A, RPS20, GATAD2B, MPDZ, NRGN, CEP170, EYA1, GRM3, COX6A1, AP3B2, DHDDS, KLHL5, SCP2, STAR, C10orf90, SLC52A2, ADGRG1, TIMMDC1, KNDC1, CTBP1, LARS1, EXOSC8, DNM1, PDE10A, HSPB1, RNPS1, CFL2, H2AC16, MYEF2, RTN2, SDHD, IDUA, PPARG, RAP1B, SNCA, SLC2A1, NRP2, DCTN1, CLP1, PDZD7, MYO1H, XRCC1, REEP2, TSHZ1, ETFA, TBC1D23, WIPF3, ZFR, SLC35C1, SUCLA2, PTCH1, CHCHD2, NDRG4, SLC5A11, CLIP2, TSC2, MANBA, SCN1B, ACTA2, PEX6, TTR, ASH1L, PARK7, MTHFS, ITFG1, VCP, TXN2, WRN, CHRNA2, AFG3L2, TUBB2B, CERT1, SLITRK1, TREM2, COXFA4, PCDH9, ACOX1, PSMD14, SAMD1, AP1S2, TBC1D24, SON, NDUFA2, SP110, PEX12, SURF1, HDAC8, MEFV, COASY, COLQ, SELENON, KCNQ3, PLEKHG5, ABCA7, EZH2, HNRNPA1, POMC, SAMD12, BUB3, TCIRG1, RELA, POU3F4, SPTLC1, MSH3, TMEM43, ALG13, GNAS, ELP2, FEZF2, PLD3, BCS1L, INPP5E, CSGALNACT1, PDYN, ATCAY, ZC4H2, COX15, ACO2, SLC7A7, LYST, PEX7, USP9X, PSMD10, CPS1, AKT2, SPTBN2, SMOC1, GPC4, ELN, POMGNT1, HESX1, FLVCR1, ARHGEF9, DNM1L, FGFR3, CNTNAP1, HIKESHI, SPTAN1, B3GALNT2, ACP2, RRM2, GCH1, MGLL, SCYL1, EVC, CAPN1, BSN, NEB, FKRP, GBA1, TFG, MAP2K2, LAGE3, CNRIP1, POLG, GBE1, MAPT, EXT1, PIGS, TBCE, XPNPEP3, ELAVL3, MFN2, SLC46A1, RPS19, FGFRL1, ACTA1, CHRNB1, DCC, SYNGAP1, ATXN3, SCN9A, DYNC2I1, GCDH, CPOX, COX10, ACTG1, KATNB1, CPLX1, EIF2B4, SALL4, IRF5, TMEM127, HYLS1, CNPY3, BCAS1, N4BP2, NR4A2, PET100, CAV1, EPHA4, TUBB, ABCC8

Column: final_pnc_supptables_bhad142.xlsx-Table_S14-Unnamed_39
Caption: HumanHap550 Genotyping BeadChip v1.1, Illumina HumanHap550 Genotyping BeadChip v3, and the Affymetrix AxiomExpress platform (**Supplementary Table 1**)  Click here for additional data file
Genes (284): SLC26A4, OCRL, TYMP, MSH2, FANCL, TMEM138, ACO2, NDP, AIP, TRAIP, SDHD, XRCC4, KRIT1, GBA1, ADGRG1, MTPAP, ACOX1, PUF60, RPS6KA3, MED12, LARGE1, BCKDHA, GNAL, KCNT1, ORC6, ACTA2, FA2H, QRICH1, TAC3, ATXN3, TSC1, SYT2, NR2F2, ECHS1, TTC19, CNTNAP3B, CHKB, FANCI, DPM3, GDF9, PEX13, SYN3, CSTB, NAGLU, TNFRSF11A, RNF13, BRPF1, PRNP, KAT6A, FLRT1, TTR, BBS2, NEB, MATN3, MRPS22, OPA1, PEX12, KCNAB2, BCL11A, BAG3, CRAT, TEX15, PEX11B, TREM2, NFASC, CBX2, BAG4, SP110, SUPT20H, ELN, ATP1A1, ATP1A2, MCM4, SORL1, TFG, SIRPA, FBXO2, SCN8A, MRTFB, CTNND2, ADGRV1, CPLX1, ARSI, SON, PEX3, WDR81, CHMP2B, LRRK2, VPS35, PMM2, NHS, NUP62, DBT, CHD3, BCOR, ZFYVE26, IQSEC2, KIF1A, ADAR, HACD1, ARX, FAN1, CHRNA7, EXOSC3, RYR1, PDHA1, LAMA2, GCDH, SCYL1, AFG3L2, HLA-DPA1, MPDZ, JPH1, PCDHGC5, TTI2, TSHR, MAX, ZDHHC2, PEX10, SLC1A3, PCMTD1, RFC2, COL1A1, GTF2IRD1, SAMHD1, SLC19A3, EPHB1, RNF113A, GDAP1, TUBB, NAA10, CAPN3, PON2, QSER1, MCM5, S100B, CHCHD2, CFI, NSUN2, C4B, NDUFA6, ADCY1, PDE5A, IWS1, TMEM216, PTPN22, PDYN, CTNNB1, VPS13C, SMC1A, NDUFA9, NDUFA2, CIC, VAV2, LAMB1, ELOVL5, DNM1L, MAFB, KATNBL1, KIF1C, PEX7, SELENON, TBC1D24, PLAAT3, NTRK2, SMN1, RRM2B, HLA-B, LYST, IRF6, SPG11, SNCA, FGFR1, CHD2, RPS19, GRID2, ACOX2, GBE1, SLC2A1, KATNB1, HNRNPA1, SLC35C1, DCC, EPHA4, FRRS1L, COPB2, PRKAR1B, POMK, HMBS, RTN2, ACTB, SLC25A19, TIMM8A, DDR2, CHD7, ACY1, ZNF423, PRODH, RAB11FIP2, EIF2B3, DYNC2H1, ATL1, GCSH, ALDOC, DNAJC6, DYSF, REEP2, EMG1, L2HGDH, CRLF3, NECAP1, DYNC2I2, KDM5C, IFT172, TRPC3, IKZF1, FUZ, SCN3A, RPS23, LCORL, FGF17, POLR3A, OS9, CDH23, KIF7, ANO5, RERE, DAG1, TBK1, COXFA4, SPTLC1, RPL12, EPHX2, PEX6, ACP5, FUT9, SCN9A, GAS2L3, ARID1A, PET100, COQ2, RAPGEFL1, BCKDK, RFX5, RPS20, NLGN1, ACTG1, KIAA0586, RTN1, GJC2, PFN1, TMEM231, YWHAG, DLL1, SLC25A15, NUBPL, SESN3, SKI, MECP2, ARFGEF2, DYNC2I1, SGCE, EVC, SPR, CREBBP, CENPC, EXOSC8, NDUFAF3, KLRC4, RRAS, LRSAM1, RBM28, LAMC3, PORCN, KIF1B, C12orf76, ETFB, POMGNT1, ZAP70, DHDDS, CTNNA3, ALDH18A1, JPH3, DCTN1
